Paper: PMC8232320
Gene lists read by software from the paper's tables and supplementary files (Rummagene). Names were converted to human gene symbols, whatever the organism studied; row order is not kept.

Column: ijms-22-06360.nxml--INFLAMMASOMOPATHIES
Genes (6): PSMB9 PSMB7 PSMB10 POMP PSMG2 PSMA3

Column: ijms-22-06360.nxml--Unnamed_1
Genes (25): MEFV C3 RNASEH2C NLRC4 OTULIN C4A MVK NLRP3 IL1RN STING1 NLRP12 SAMHD1 IL36RN TNFRSF1A IFIH1 RNASEH2A ADAR PSTPIP1 NOD2 RNASEH2B TREX1 WDR1 TNFAIP3 ISG15 C2
